Paper: PMC6707182
Gene lists read by software from the paper's tables and supplementary files (Rummagene). Names were converted to human gene symbols, whatever the organism studied; row order is not kept.

Column: 41598_2019_Article_48799.nxml--Cytokine_Chemokine
Caption: mixed models test based on all samples during pregnancy (inclusion, gw 18, 28 and **3**)  Cytokines/chemokines and their concentrations (pg/mL, geometric mean and 95% confidence interval) during pregnancy in the LMWH-treated group and the untreated control groupCCL2gw 18gw28gw34CCL17CCL20 aCCL22CXCL1CXCL8CXCL10 aCXCL11 aCXCL12CXCL13IL-6
Genes (8): CXCL1, CXCL8, CCL2, CCL22, CXCL12, IL6, CXCL13, CCL17
